Paper: PMC10664541
Source: Rummagene, which extracts columns of genes from supplementary tables. Genes are given as human symbols even where the study used another organism, and not in the table's order.

Column: 12711_2023_844_MOESM1_ESM.docx-2-Gene_symbol
Caption: than five individuals were considered, thus, 7307 body weight records and parasite counts on **1**  Additional file 1: Table S1. Number of repeated measurements per animal. Table S2. Keywords used to construct the trained list of genes for body weight (BW) and host tolerance to ticks (HT.TICK), gastrointestinal nematodes (HT.GIN) and Eimeria spp. (HT.EIM). Table S3. Summary statistics of genes submitted to candidate gene prioritization analysis for host tolerance to Eimeria spp
Genes (30): ABHD13, ART3, CCDC158, COL4A1, CXCL10, CXCL11, CXCL9, DPP6, DPYSL3, HTR5A, IRS2, JAKMIP2, LIG4, MYO16, NAAA, NUP54, PAXIP1, PPEF2, PTPRT, SCARB2, SCGB3A2, SDAD1, SHROOM3, SOWAHB, SPINK1, SPINK5, SPINK6, STBD1, STK32A, TNFSF13B
